Paper: PMC12281688 (part 1 of 2)
Gene lists read by software from the paper's tables and supplementary files (Rummagene). Names were converted to human gene symbols, whatever the organism studied; row order is not kept.

Column: 13058_2025_2072_MOESM1_ESM.docx-0-Gene; 13058_2025_2072_MOESM12_ESM.docx-0-Gene
Genes (13): EREG, EML1, PAK4, IGFN1, RDX, EZR, STAT3, SRGN, CDC42, IL6R, LPAR1, MSN, IL1R1

Column: 13058_2025_2072_MOESM1_ESM.docx-3-Gene; 13058_2025_2072_MOESM12_ESM.docx-3-Gene
Genes (15): MSN, PAK4, CDC42, IGFN1, RDX, EREG, IL1R1, EML1, CDC42EP3, LPAR1, SRGN, IL6R, EZR, GAPDH, CDC42EP2

Column: 13058_2025_2072_MOESM1_ESM.docx-4-Gene; 13058_2025_2072_MOESM12_ESM.docx-4-Gene
Genes (6): EREG, IGFN1, SERPINE2, PALM, SRGN, EML1

Column: 13058_2025_2072_MOESM13_ESM.xlsx-Table_S7-Supplementary_Table_S7_Downregulated_gene_list_from_RNA-seq_comparing_MDA-MB-231_shMSN_to_control_cells
Genes (1230): SLC22A3, TSR2, TMED1, GGA1, SEMA4B, TRIR, FZR1, MOCS1, H2AZ1, KAT2A, KISS1, TXNRD2, GSTP1, SMARCD3, SCAMP5, PIAS1, GOLIM4, CSK, MUC1, KIF7, B4GALNT4, TRMT11, TTC7A, APBB1IP, CAVIN3, FBLIM1, SUV39H1, IRF5, FOSL1, ILF2, MICA, SLC25A1, TNFRSF18, AIF1L, CBX8, CALM3, TNIP2, MAPK3, ALDH16A1, EBP, CYP27A1, TNRC6C, MSN, SLC27A1, SLC2A8, SKIC8, KRT81, FBRSL1, KIFC3, KIF20A, MTX1, COL1A1, ALDH2, RPL19, RPL34, RPLP0, LRRC8D, TALDO1, CDC25C, COLGALT1, MAIP1, MDM4, EFEMP1, TRIB3, POLG, CCS, TSPAN4, AGAP6, TRABD, TRIM28, SP6, HSPB1, ARMCX2, STMN3, LSM4, PTMS, ACOX2, PRPF6, FADS2, SCN1B, GPCPD1, CDK5, HMGB2, ZDHHC14, FHL1, KIFC1, SLCO4A1, ZNF746, APH1B, MZT2A, RANBP10, COQ2, RADIL, PNMA8A, CARS1, EMC10, PAK1, NBPF3, SYNPO, EDF1, ZNF592, R3HCC1, TEX48, SAA2, NT5C3B, RIPOR3, PTGS1, AGAP4, PODXL2, SEMA3B, PLXNA2, B9D2, CRYL1, RRP9, GYG2, MAGED1, GLIS2, CLPX, HBEGF, TOR4A, ATP8B3, RPS15, SHC1, PSMB1, ZNF777, KLHDC8B, RP9, FKBP2, PAK4, IL17RC, SCAND3, HDAC6, TSPAN33, TIMM44, HACL2, PYCR1, CABYR, FOS, INTS3, UBL7, NOP16, DNAJC2, ADISSP, C15orf61, RPS17, CD40, UBE2C, GSTT2B, TIPE1, ZNF768, PIGH, CHST7, ACP2, TADA2B, UQCC3, CORO2A, MAGEC2, LAYN, TMED9, SLC37A4, PCBP1, GALNT9, ZNF444, HDDC2, NRF1, SNPH, TYK2, AP2A2, EVPL, H1-10, ZFYVE27, HES6, ADGRF1, IFITM1, USP21, C1QBP, BDNF, ARHGAP18, PRSS23, PRELID1, FAM174C, ZWINT, ITGB2, ZMYND8, CCDC92, UBB, POR, COL6A3, NT5C, PIH1D1, MAN2A2, BRD7, KMT2B, SEC11A, ST3GAL4, CSRP1, TMX4, RITA1, SCAP, LAS1L, CLGN, ZNF205, RFNG, GRK2, SREBF2, ARRDC2, TBCC, RPS21, CDCA2, HSPE1, RGS19, RIMS2, MESP1, CD22, EGR1, TRABD2A, DOLK, HSPA1B, PALM, SNRPA, RPL26L1, LDHB, ARFRP1, MTLN, IQSEC1, RPL36, ARHGAP33, SCD, CTSD, PRR7, IMPDH2, PECR, CLDN11, NACAD, NUDT9, INAVA, STOM, NUF2, SLC2A4RG, TACO1, TUBGCP4, PRPSAP2, AKR1C3, B4GALT3, ZDHHC12, CARD8, RAN, LAMA4, NMB, TLNRD1, MAP3K5, PRRC2A, CIAO2A, AHSA1, GSTM1, MESD, DRP2, RPN2, WDR62, NAGA, TNFSF18, RPL37A, GINM1, COG7, MTA1, PPME1, MRPL22, GAMT, TROAP, FJX1, ALDH3B1, GLYCTK, TMEM94, PARP16, PPP1CA, MOXD1, LOXL4, ERFE, NGEF, BTN2A1, EXOSC7, NFKB1, TADA3, STS, KIF22, CENPX, PLEKHO2, TNFSF12, ZNF282, ACAT1, CLCF1, NGRN, BUD23, CARD11, ECI2, CHORDC1, ZNF318, GCDH, POMZP3, SLC6A6, KLC2, ENTREP3, MAD2L2, TMEM242, FADS1, GNG7, PIN1, SIX5, EPN1, SLC75A1, MCRIP1, POLR2C, PANK4, RNF166, AP1M2, ZNF609, VKORC1L1, POGLUT3, TOR2A, SACK1D, HS3ST1, ULBP2, RBPMS2, CFAP20DC, AKR1C2, CST7, HARS1, WDR5, NES, PCBP2, NAT14, ETFA, EMP3, CCN2, PTP4A3, EEF1AKMT4, IGFBP4, SLC25A43, PLEKHH3, MTX2, POMT2, IDH3G, TFPT, RPS9, BCLAF1, TNFRSF12A, HEBP2, TPX2, CLPTM1, TRMT112, BCAP31, ADI1, PPCDC, CDC25B, LY6E, CHAC1, ELP4, TMEM214, ENOX2, CC2D1A, HACD3, LRFN3, JADE2, DENND4A, ARF5, TM2D3, MAP7D3, ARSI, UCKL1, EREG, GPAT2, KDELR3, DGKZ, ASS1, PDCD7, NEIL2, SLC25A4, CDCA3, DDX39A, DHX34, QTRT1, BCL7C, NOB1, LIME1, UNC13D, IRF2BP1, DMTN, FKBP11, RHOG, BCL2L1, CHST14, CCDC106, GHDC, CCDC120, FBLN7, SRSF3, MRPL16, FAAP20, AURKAIP1, TSPO, TRAPPC14, FAM110A, LMAN2L, ATP5F1D, IL17RD, DEF6, MEGF10, SASH1, EDC3, TBX1, MORF4L1, MRPL21, FAM171A2, SLC17A9, MYLIP, FNDC5, NELFB, RMND5B, NDUFS7, UNKL, UBIAD1, PAQR5, PARP3, UNC119, RABGGTB, INCENP, FMNL1, SNTA1, ERAL1, ZNF783, DNAJC19, PML, TNFSF15, LZTR1, AGPAT4, HERPUD1, CNNM4, SHPK, TIMM13, LAMA5, GNB1L, PDE2A, SPC24, PCK2, RNF40, GGT1, TGM2, SPINDOC, DOHH, RNASET2, RASGRF1, SERPINH1, GRIK4, SGCE, ARFGAP1, RPL32, SCAMP2, MPI, TSPAN3, RMDN3, LYAR, SYDE1, PIMREG, THSD4, COL1A2, PTK6, CWC15, CSPG5, HASPIN, CHRFAM7A, LSM7, RAET1E, PLBD1, ESPL1, NEK2, RAB1B, DCPS, STRIP1, RANBP17, TIMCC, SCML2, APOC1, MRPS9, GLRB, G0S2, TUBA1B, RPL31, CUL7, HDGFL3, EBPL, BOLA1, UNC45A, PRDX4, COX8A, E2F4, MTMR11, SYNM, DEPDC1B, APOL1, FOXF2, ATOH8, DUS3L, KLC3, IFITM3, SCARA3, MYDGF, SYNE3, FAM50B, ABCC1, USP5, LTV1, U2AF2, FCHO1, SCAMP3, ZBTB46, CLU, CNKSR3, SPAG5, RBM38, FURIN, SMIM29, SMCO4, NINJ2, ZNF688, TRIM21, CHST4, INTS14, ZBTB12, PSKH1, KIF23, MTG2, POP7, LRRC61, MRPL4, SPN, TMEM109, ANKRD13D, SHCBP1, MRPS12, GADD45GIP1, NHSL2, KIF21B, THAP11, NHERF1, PER2, TMEM161A, SELENOK, NQO1, PCDHB13, LSM14B, NPM3, GRTP1, NCAPD2, RBM14, DPM3, LDLR, SNUPN, PRELID3A, SLC3A2, RPIA, SDK1, RUVBL2, PES1, CAMSAP3, CITED4, EMP2, FOXM1, FZD5, XK, DGUOK, PRPF19, CNPY3, GATA2, MYG1, ALG1, TCEA2, HSPBP1, DCXR, POGLUT1, MAP3K4, PARK7, CEP164, TACC3, SUGT1, CCDC34, PDLIM3, DDX31, ARHGDIA, BIRC5, COPZ2, TMT1A, MAP2K1, DHX30, GID8, ADRM1, MICAL2, IFT122, SLC35G1, FLOT1, ZBTB48, CCNB2, GLCE, SREBF1, RANBP3, GABPB1, EPHB3, ABCD1, IRF2BPL, RBM42, PYM1, BAD, SCARB1, HIPK4, RPL7A, NUP210, EPS8L1, TAF4, DOCK3, COX17, MAPK15, AKAP12, GPSM3, STOML2, SRP68, SPANXB1, CTDNEP1, TRIM59, ADGRL1, POLR2F, SLC48A1, GPC1, ARMC6, AXL, CINP, GAREM2, FAHD2B, CCDC86, EPHA2, DTX2, KIF18B, CD320, TMA7, SARDH, HOMER2, SPRYD3, PPDPF, R3HDM2, JOSD2, ANP32A, FZD1, EHMT2, PLAC8, C8orf82, TTC38, CLCN2, PCDHGC3, ATP6V0C, ASPSCR1, DVL3, C1orf159, RPS19BP1, CHMP7, HBS1L, NAXD, PDAP1, DDX27, SNX33, KIF18A, GTF2F1, AURKA, RPS6KA6, TUBGCP3, PLEKHH1, POMT1, UBOX5, DLK2, SPTBN2, HERC6, COX5A, ZMYM3, DEDD2, SLC5A6, DLGAP5, ARHGEF17, NAT10, PCBD1, LGALS1, MRPL9, LOXL2, MRGBP, DZIP1, NLE1, UCP2, PGGHG, PDE4A, SFT2D1, PHYHD1, MLKL, IAH1, CREB3L2, IFIT1, REEP4, PSMA7, POP1, TRAIP, DPP7, SHMT2, HSPA8, MVD, NDUFC1, CHD4, PSMA4, ELP5, BID, SAMD10, CCT5, TRDN, PTPN13, SAA1, DOLPP1, TSPOAP1, THOP1, RIMKLB, MIGA2, KPNA2, AURKB, PLOD3, SPRY4, AGTRAP, SLC25A6, BOD1, LZTS1, GMEB2, TOMM40, ZGPAT, PDE4D, TIMM10, EML1, PTS, EIF4EBP1, RPS12, GARS1, NCKIPSD, UBE2T, EEIG2, RPS28, CENPO, EEF1A2, SRRT, GNA11, PTGES2, ENPP1, PGM2, CENPA, RPL13, AP2S1, MRPL58, SUSD5, GPN3, FOXRED2, CENPW, MTFMT, MLX, TMEM258, IMPDH1, ENDOD1, MTHFD1L, BEX3, SLC2A6, BANF1, NRCAM, TMEM9, PODXL, MZT2B, PTPN9, CIB1, SARS1, ADPGK, RASSF2, ARHGAP28, HOMER3, PDGFRB, SSNA1, SAT2, NLRP2, TMEM208, DBF4B, SART1, SLC38A12, SPR, SMYD5, MEPCE, SGK1, SCAPER, ERF, DDIT4, MSLN, LMNB2, SHMT1, EYA4, MED16, RPLP1, ZNF622, MXD3, DNPH1, F12, TAF6L, MSX2, TRAP1, ZNF618, SLC39A3, OAZ2, NELFA, SLC7A11, TBC1D31, FKBP4, LAGE3, PARP6, ATP6V0E2, MPP2, SLCO1B3, RASA3, ADGRG6, IMP3, HELZ2, RPL4, ENTPD6, FBXW4, SNCG, LTK, PCIF1, GALT, CDKN2D, PEX14, TTLL12, STRBP, VCF1, PLK1, ESAM, SLC6A8, POLE4, LIPE, EGFL7, PWWP3A, ITFG2, LRP3, MYL9, GCA, MARS1, VSIR, CCDC102A, SORBS3, TNFRSF14, BCL2L12, MGST2, TPM2, RCN3, IKZF3, SMARCD2, NOSIP, ERCC2, MAD1L1, IFT46, RANBP1, RAB15, PPM1E, RCCD1, CD276, FASN, PCMT1, RGS3, JDP2, IGFN1, RPL41, MRPL12, BTBD2, RANGAP1, SMAD3, LARP6, TP53, PCDHB14, SPIN2B, RPL23, DHCR7, PYCR2, TRIP4, ABCC6, SLC35B1, MAN2C1, ACAT2, KRI1, DOK1, SULT1A1, TRIM14, PPP1R1C, PAFAH1B3, ZNF787, SH3KBP1, RBCK1, SLC7A5, ADGRG1, PLK2, CAV1, PSRC1, RAB3IL1, SCFD2, SCAND1, LRP4, ATN1, VPS51, RPL29, BCAM, SQLE, TCOF1, DHRS7, SNX1, CFP, DCAF15, SNRPB, PHGDH, GJA3, APLN, SGF29, EXOSC5, CSF1, TERF1, RPL10, RPL18, STOML1, BCL3, ATG4D, OTULINL, PIGO, NINL, MRPL23, G6PD, SNRPA1, OGFR, SERPINE2, RAMP1, ACBD7, VPS37C, COMMD4, ANKRD54, SPON2, CTU2, DUSP4, MAP3K15, PKP4, GPAT3, RCSD1, PHPT1, JMJD8, ZNF771, NOXA1, ULK3, SEMA4C, DTD1, RPS2, POLR2A, PLEKHA2, TENT4A, L3MBTL2, ATP5MF, RNASEH2C, MCRS1, PRMT1, PCLAF, H1-0, FARSA, SDF2L1, WNT5B, MTFR2, PLPPR2, STRN4, KLF2, GPX3, UQCRFS1, H2AX, RELT, ANK1, C19orf53, HSPA1A, HIP1, ANAPC11, TRMU, RAVER1, P3H2, SAYSD1, CLN6, NPTN, DBF4, CDK15, ABCG1, ARHGEF39, ANKRD6, PRPF31, SMG9, ZNF580, PRKAR2B, P3H3, UBE2Q2, MRPL46, MRPL57, POLR2L, PPIB, ACTN4, TDRD3, GPT2, WDR18, SRPRB, TGFB1I1, HAUS8, BIK, SOCS3, BCORL1, EML3, VSTM1, WIZ, GTSE1, S100A2, COL9A2, TOP1MT, NUAK2, DBI, DMKN, GRAMD1B, TEDC1, SEMA6B, RCN2, TAGLN, RCE1, B3GAT3, MYEF2, FANCI, PMF1, ARAF, C1QL1, GPRASP2, ZBTB2, LIG3, CRTC3, SLC1A5, C1QTNF1, LAMP3, WDR77, MVB12B, TOR3A, CLIC5, CHLSN, LTBR, CDK5RAP3, CCDC74A, RPL35, NEU3, PRR14, KHK, FBXO22, SLFN13, LAPTM5, PLXNB2, SPOUT1, SERF2, SNRNP25, HEXIM1, FAM13A, TMED3, REEP2, DYNC2I2, NDUFA2, TMEM25, CCAR2, ACER2, SMARCB1, SMTN, SLC15A3, TEAD4, MSS51, AGMAT, TUBB4B, TPD52L2, ANXA6, CDH4, USF2, ABCA3, PPIP5K1, STK36, MAMDC4, RBM24, SF3B5, RASL11A, PTTG1, NR1H2, JPH2, RNPS1, CROCC, MXRA8, RPS19, TXNDC15, B4GALT4, MRPS26, INTS9, MBD6, ARAP3, MRPS11, POLR2E, ZNF786, PTPRS, GDPD5, CADM4, EDC4, FAM120C, R3HDM4, PRNP, SRM, SPPL2B, CYB5R1, ANP32B, FUCA2, IDH3A, USP3, NUP37, LPL, TNS2, PIF1, ASAP3, UNC93B1, SPG21, ISYNA1, CCNB1, UBE2S, AHCY, SLC24A1, PSAT1, SLC30A3, DARS2, ARPC4, ATP5MG, THEM6, CNTROB, CABLES2, ADAM11, CCDC22, CRIM1, DIS3L, XAB2, PLCB4, UBTF, SUN2, ARHGAP23, PKM, FAM171A1, PDE8A, SRGN, IFRD2, AJUBA, SAAL1, MLST8, ARMCX6, RAC2, ETNK2, ARHGAP19, RILPL1, CHPT1, HMOX1, PKN3, SRRM3, NOC4L, RTEL1, MAP1LC3A, MGAT5B, DPF3, PLCG2, NDE1, TMUB1, LSM6, TMEM106C, SSR2, HAX1, IER5L, CREG1, RPS7, ARL2, RIDA, RBM23, CPNE2, MTHFD2, GCLM, GRPR, GCAT, CCDC80, ALDH3A2, SELENOS, ID1, GAL, NUCB2, SH3BGRL, PCDHB12, DCTN3, NFKBIL1, ID3, NINJ1, NISCH, IDH2, MYRF, MLF2, CTBP1, OAZ1, LRPAP1, COTL1, MCOLN3, RABGGTA, MYADM, AGPAT5, ELAPOR1, TMEM97, EVL, OXTR, VPS4A, BST2, HEXA, HSD17B10, EDNRB, AAGAB, PTPA, SKP2, NENF, NUFIP1, POLR2H, TMEM216

Column: 13058_2025_2072_MOESM13_ESM.xlsx-Table_S7-Unnamed_1
Genes (1230): ELP5, ATP5F1D, NGEF, KIFC3, RAB15, MYADM, AGMAT, SLFN13, TMEM106C, ANK1, SEMA4C, CLPTM1, RHOG, EML3, NAGA, RBM24, NHERF1, WDR77, POLR2F, NAT14, TIMM13, TSR2, RPL7A, PYCR2, FZD1, EFEMP1, SLC48A1, JMJD8, RPS7, NOXA1, MCOLN3, MYRF, SPANXB1, NEIL2, EDC3, NOX5, PES1, PLK1, EGR1, SLCO1B3, EBP, GPT2, NEK2, NEU3, TRIB3, PCBP1, TOR4A, SLC2A8, SPG21, CDC25C, NHSL2, ZMYND8, POLE4, GPCPD1, TRIP4, DTX2, RMND5B, KPNA2, MICA, DDX27, INAVA, NUF2, HSPA1B, CORO2A, CRYL1, DCTN3, TMEM216, TMUB1, WDR18, ZNF609, PRSS23, KIF20A, MVD, MCRS1, AGAP4, ABCC1, ATN1, MORF4L1, COQ2, THOP1, CTBP1, UNC13D, HASPIN, BAD, PEX14, BID, FAM174C, STMN3, DUS3L, SASH1, MLF2, GRTP1, SRRM3, CROCC, PTPRS, SCAND3, TEAD4, TSPAN3, RIPOR3, SHPK, RCSD1, KLC2, CAVIN3, PHYHD1, HACL2, HAUS8, ATP5MF, ST3GAL4, FAHD2B, ESPL1, MRPL16, RPS6KA6, NELFB, SRP68, EMC10, TRABD2A, NUFIP1, QTRT1, IMPDH1, TPX2, SAT2, MTX1, PCBD1, RUVBL2, DDX31, MAN2A2, GATA2, TUBGCP4, NOC4L, CHST7, KIFC1, TBCC, CENPO, CCDC80, PLXNB2, RPN2, JADE2, TLNRD1, TPD52L2, NUP37, MTHFD2, WDR62, PTGES2, MAIP1, RAMP1, SPRYD3, SMIM29, FURIN, ARMC6, FLOT1, FBLIM1, REEP2, ANKRD13D, TADA3, ATP6V0C, ULBP2, TNFSF12, SMCO4, MTHFD1L, PRNP, NPTN, SNX33, BIK, CD40, SMARCD3, RANGAP1, ARMCX2, AGPAT4, ENPP1, COX5A, APLN, SLC30A3, AURKAIP1, MYG1, RIMS2, IGFN1, CD22, STRN4, PANK4, CHORDC1, MAPK3, MYEF2, LRRC61, CTU2, RBM38, ENDOD1, ADGRL1, SUN2, MYDGF, PLPPR2, ZNF618, MSLN, DNAJC2, COL6A3, NOMO2, DEDD2, HSPBP1, LAGE3, FADS2, TIMCC, RPLP0, ARL2, RANBP3, FOS, ERCC2, CCNB2, HMGB2, IQSEC1, HS3ST1, PTTG1, MGAT5B, SAMD10, PSMA4, SMARCD2, UNC93B1, CSRP1, C1QBP, MEPCE, EXOSC5, FOSL1, DZIP1, SULT1A1, HACD3, SHMT2, RPL23, DBI, MRPL46, CLU, SPAG5, ANAPC11, OAZ2, NES, LSM14B, IMPDH2, DHCR7, KDELR3, CCDC92, CSF1, MPP2, AJUBA, BCLAF1, RPL13, R3HDM2, RIMKLB, RPS19BP1, ACAT1, LAMA4, PLCG2, IFIT1, AP1M2, LAMA5, FUCA2, CREB3L2, ETFA, NRCAM, SHC1, IFT46, SCD, AAGAB, SRGN, TBC1D31, IDH3G, AKR1C3, PPIP5K1, S100A2, HSPE1, SUGT1, RAC2, GALT, PLCB4, MRPL21, RPLP1, ITFG2, EPS8L1, VKORC1L1, FBXO22, TTLL12, ACER2, HDAC6, TMEM258, MGST2, SYNE3, SMARCB1, HERPUD1, HIP1, ARHGAP23, ILF2, TEX48, BCL7C, SACK1D, TYK2, RPS28, EDC4, RILPL1, CDK5, THAP11, PPP1R1C, ENOX2, KMT2B, FADS1, SLC5A6, GMEB2, CYB5R1, RTEL1, PSRC1, PAQR5, PAFAH1B3, MED16, GNB1L, LYAR, MAP3K5, SNRPA, SEMA4B, POGLUT1, SH3KBP1, ACOX2, POLR2H, SCAMP2, FAM171A2, TRAP1, AGAP6, CDCA2, EPN1, ABCD1, COX17, PARP6, USP3, SLC25A4, ASS1, SLC22A3, PDE2A, SYNPO, CABYR, ZDHHC12, C1QL1, P3H3, CCN2, ZNF444, PTPN13, EPHA2, GINM1, LMAN2L, EMP2, B4GALT3, RP9, SART1, SHCBP1, NINL, LIPE, HERC6, ESAM, SCFD2, RABGGTA, MAP2K1, GCDH, LAS1L, CDKN2D, LZTR1, SH3BGRL, SYDE1, CHD4, SERPINE2, FAM171A1, MRPS11, SF3B5, DOLPP1, NT5C3B, PLOD3, CST7, TRMU, CCDC120, PIN1, CCDC22, STOML1, KISS1, RPL34, XK, DEF6, ZBTB12, EGFL7, PAK4, COL1A2, SLC6A6, P3H2, NDUFC1, SUSD5, ADRM1, TMEM161A, OTULINL, KIF22, ELP4, BRD7, DPF3, NOSIP, CINP, ALG1, IRF2BP1, MOXD1, KAT2A, VSIR, SP6, RPL36, MAP1LC3A, DENND4A, EEF1AKMT4, NACAD, CHMP7, PTPN9, DHRS7, GYG2, NQO1, AKR1C2, SHMT1, LRRC8D, PARP3, RNASET2, PRR7, EEIG2, UQCC3, KIF18A, PPM1E, HEXA, SREBF2, GRK2, PPP1CA, VSTM1, EHMT2, MVB12B, CENPW, ZNF592, ADGRG6, BCAM, TUBA1B, NAT10, LZTS1, REEP4, ECI2, RAVER1, DOHH, SIX5, RBPMS2, SYNM, TMEM208, RBM14, PER2, FAAP20, SMG9, NBPF3, TGM2, PNMA8A, SGCE, PODXL2, R3HDM4, RNASEH2C, CLGN, MAPK15, GGT1, EMP3, ELAPOR1, SGK1, HEBP2, ARHGAP18, UBIAD1, IFT122, NFKBIL1, NPM3, XAB2, NPEPL1, TRIM21, PARP16, MUC1, SLC6A8, GCLM, HIPK4, LRP3, COG7, SLC2A6, PLEKHH1, LDLR, TBX1, LTV1, ASPSCR1, HSPB1, COLGALT1, IDH2, DMKN, THEM6, KLC3, IRF2BPL, LGALS1, RABGGTB, COTL1, ARF5, GPX3, TNS2, SFT2D1, RPL32, GRAMD1B, SDK1, FMNL1, CAV1, MEGF10, VPS4A, MTFMT, EREG, STK36, TMED1, MRPL12, BDNF, SCAND1, SNPH, BANF1, IFRD2, SAYSD1, DPM3, IER5L, FZR1, MAD1L1, CHAC1, MSX2, PDCD7, ADPGK, PCLAF, PML, LY6E, SDF2L1, SCAPER, ATP5MG, CRIM1, POMT1, DBF4, SQLE, ARHGAP19, RAB1B, IDH3A, ADGRG1, UBE2S, TROAP, TAF6L, OGFR, CEP164, EEF1A2, FJX1, RASL11A, POLR2A, MIGA2, STRIP1, USF2, LPL, GTF2F1, ZNF771, POMZP3, PCK2, GRPR, RFNG, NR1H2, SREBF1, GDPD5, APH1B, CTSD, PMF1, AGPAT5, C19orf53, CAMSAP3, PTP4A3, UCP2, ANKRD6, SLCO4A1, TAF4, SEMA6B, CWC15, NLRP2, PCBP2, RPSA2, RASSF2, RELT, TENT4A, DLK2, PARK7, PCDHB14, ZNF768, VPS51, TMEM25, PGM2, THSD4, SPR, CFAP20DC, SNRPA1, POP1, DNAJC19, RNF166, LAYN, GHDC, CLPX, PHGDH, GID8, ABCC6, TSPAN4, ACP2, SEMA3B, DTD1, PPIB, RITA1, WNT5B, SNCG, PIH1D1, RANBP1, RPS9, UNC119, SLC1A5, PLK2, DBF4B, COMMD4, HSPA1A, CNKSR3, GAREM2, EPHB3, CCAR2, IRF5, POLR2L, SLC75A1, NOB1, PYCR1, TERF1, TFPT, DPP7, SRM, CNPY3, SSNA1, PSMB1, CLDN11, ITGB2, TP53, VPS37C, POLR2E, SORBS3, ANP32A, BCORL1, GCAT, BOLA1, SPPL2B, ANP32B, TRAPPC14, GALNT9, TMEM109, RCN2, H1-10, CREG1, BCL3, PHPT1, LSM7, EBPL, DCXR, PLEKHH3, SCN1B, NINJ2, LDHB, SLC38A12, INTS3, CLCF1, UBE2T, BCL2L1, SNRPB, SERPINH1, SPN, APOC1, TOP1MT, POLG, PODXL, DVL3, TRIM59, ZNF777, ZMYM3, LRP4, DEPDC1B, ZDHHC14, EVL, TCOF1, SCML2, RMDN3, FANCI, CLIC5, DCAF15, GOLIM4, DMTN, TMEM97, RRP9, HDGFL3, RPL31, TRABD, GPSM3, NLE1, SAA2, MBD6, JPH2, SLC3A2, NOP16, CABLES2, G0S2, TNFRSF14, IFITM3, TSPO, CNNM4, ZBTB46, NMB, ZBTB48, ZGPAT, ZNF783, SNUPN, CALM3, RASA3, FOXM1, GTSE1, RPS17, APOL1, PDGFRB, RBM42, SMTN, ADISSP, POMT2, TMEM214, CDK5RAP3, MTLN, ARHGAP28, FBXW4, MTMR11, PRELID3A, ARFRP1, PIMREG, MLKL, ACTN4, FOXF2, NAXD, UBB, TSPAN33, SAA1, CSPG5, KIF18B, SRRT, PLEKHA2, DOK1, GGA1, NINJ1, KHK, FAM13A, SLC24A1, SLC25A1, TIMM10, TSPOAP1, TADA2B, TMEM9, RCCD1, ARRDC2, PIGO, MYL9, TUBGCP3, GCA, SLC35B1, PRPF19, SPRY4, DRP2, NRF1, MICAL2, CDCA3, BEX3, ALDH3B1, TIPE1, GSTT2B, PIF1, ZNF622, ATOH8, GPAT2, RPS21, NUAK2, NELFA, B3GAT3, DYNC2I2, B4GALNT4, LAPTM5, BTBD2, TACC3, RPL37A, TDRD3, PPDPF, ADGRF1, SUV39H1, CCS, EIF4EBP1, SLC25A6, SOCS3, IL17RD, RNF40, MYLIP, ATG4D, ARHGDIA, PECR, TUBB4B, MRPL22, TXNDC15, RIDA, SCAP, NUDT9, SLC35G1, RGS3, DDIT4, B4GALT4, ZNF688, TMA7, RPL29, PGGHG, AKAP12, DCPS, ZNF282, GAL, TMEM94, PTGS1, ALDH3A2, CCNB1, CBX8, FKBP4, SLC17A9, SRSF3, PLAC8, PRDX4, RPL26L1, DARS2, SPIN2B, PCMT1, PCDHGC3, CIB1, ANKRD54, TXNRD2, ENTPD6, BST2, MAGEC2, DDX39A, CHLSN, FBLN7, RPL35, TRIR, KRT81, ARSI, RPS19, ZNF786, ERF, IMP3, MLST8, TALDO1, DNPH1, MZT2A, GABPB1, PRR14, TNFRSF18, TPM2, DUSP4, IGFBP4, BCL2L12, ABCG1, PRPF6, MDM4, TRMT11, LOXL4, NGRN, FZD5, NUP210, HDDC2, LIG3, HMOX1, RPL4, MAP7D3, SKIC8, UBE2Q2, PLBD1, CSK, GPC1, WDR5, PTMS, OXTR, SLC27A1, MRPL23, NISCH, SLC37A4, GSTM1, SMAD3, STOM, MESP1, INCENP, GSTP1, CRTC3, TTC7A, MTG2, MRPL57, STS, PCDHB12, SAAL1, FAM110A, GLCE, BCAP31, TGFB1I1, PLEKHO2, NUCB2, CARD11, LARP6, EVPL, GNG7, MTFR2, INTS14, ULK3, G6PD, SNRNP25, DIS3L, TMED3, CCDC34, MCRIP1, MOCS1, FARSA, TRAIP, SEC11A, ATP8B3, CLCN2, AURKA, POR, CFP, CARS1, UBOX5, CARD8, TM2D3, DOLK, PRPSAP2, UCKL1, KIF23, CDK15, FAM50B, CHST14, MESD, CCDC74A, MRPS12, ADI1, SPOUT1, RBM23, CCDC86, TMEM242, TRDN, GPRASP2, MRGBP, UNC45A, TMX4, SLC39A3, PSMA7, CENPX, SELENOK, LMNB2, LAMP3, GNA11, BIRC5, MAGED1, RPL10, ID3, USP5, HOMER2, AHCY, TIMM44, AURKB, PTK6, PPCDC, L3MBTL2, CITED4, RPL18, MTX2, ARAP3, RAB3IL1, RPS2, WIZ, COL9A2, TAGLN, SRPRB, PTS, RANBP10, INTS9, RAN, HSPA8, PRELID1, PRKAR2B, RPL41, PDAP1, CDH4, MAP3K4, ZBTB2, TOR2A, MTA1, ALDH2, HBEGF, U2AF2, MXD3, BTN2A1, PIGH, TNFSF15, CCDC102A, MLX, OAZ1, LRPAP1, MSN, FKBP11, ZNF318, CCDC106, ADAM11, TTC38, TACO1, ENTREP3, LRFN3, KIF21B, ARPC4, SPON2, GJA3, MAN2C1, TNFRSF12A, LTK, SELENOS, FHL1, ZFYVE27, STRBP, B9D2, HARS1, CUL7, TNFSF18, LIME1, SCARB1, C1QTNF1, MRPS9, FCHO1, RPL19, NT5C, IKZF3, LOXL2, UBE2C, USP21, ARHGEF17, PKP4, CDC25B, SMYD5, ERFE, RPS15, CTDNEP1, NENF, PDE4D, TNIP2, TNRC6C, AP2S1, LSM4, C1orf159, MAD2L2, PIAS1, PKM, DOCK3, POGLUT3, CNTROB, PCDHB13, RCE1, PKN3, DGKZ, AGTRAP, R3HCC1, FAM120C, TRIM28, JOSD2, COPZ2, PRPF31, ARHGEF39, TEDC1, EYA4, KRI1, CHPT1, RANBP17, SERF2, RGS19, GADD45GIP1, GPN3, SCAMP3, SKP2, AIF1L, APBB1IP, SNX1, H1-0, UNKL, PYM1, RAET1E, ARMCX6, PDE4A, SLC7A5, PRMT1, MZT2B, GAMT, SGF29, SPC24, POP7, GLYCTK, FOXRED2, TOMM40, ACBD7, KLF2, IAH1, CADM4, UBTF, PRRC2A, AP2A2, DLGAP5, PSKH1, F12, ASAP3, TRMT112, ANXA6, ALDH16A1, ABCA3, POLR2C, E2F4, RPIA, NDUFS7, ZWINT, NFKB1, FKBP2, CLN6, SLC7A11, MAMDC4, CCT5, CD276, NDUFA2, NCKIPSD, VCF1, CHRFAM7A, C8orf82, ATP6V0E2, NDE1, MPI, MAP3K15, H2AX, AHSA1, HELZ2, GLIS2, PPME1, SARDH, DHX34, RADIL, TRIM14, ZNF205, AXL, SCARA3, CENPA, SPINDOC, CYP27A1, IL17RC, TCEA2, RPS12, FASN, MRPS26, HAX1, GPAT3, PTPA, TMED9, CD320, SLC25A43, PAK1, ZNF746, COX8A, GRIK4, TMT1A, MXRA8, SLC2A4RG, SLC15A3, ETNK2, C15orf61, H2AZ1, PLXNA2, EDNRB, UBL7, ARAF, RASGRF1, EML1, ARFGAP1, PSAT1, MRPL9, COL1A1, MSS51, PALM, RBCK1, ISYNA1, GLRB, NCAPD2, UQCRFS1, FBRSL1, IFITM1, EDF1, CPNE2, SSR2, PCIF1, ZNF580, SCAMP5, MRPL4, TOR3A, SPTBN2, KLHDC8B, FNDC5, ARHGAP33, HOMER3, HBS1L, DHX30, ID1, MRPL58, BOD1, BUD23, HEXIM1, LSM6, JDP2, PDE8A, ACAT2, HSD17B10, STOML2, CIAO2A, PDLIM3, HES6, DGUOK, RNPS1, ERAL1, EXOSC7, CC2D1A, ZNF787, KIF7, LTBR, RCN3, SNTA1, CHST4
